Paper: PMC12581921
Gene lists read by software from the paper's tables and supplementary files (Rummagene). Names were converted to human gene symbols, whatever the organism studied; row order is not kept.

Column: peerj-13-20271-s008.csv--Genes
Genes (95): PF4, SLC17A3, HBB, HCK, CX3CR1, KCNK5, ZBTB16, ALB, AFM, SLC13A1, FBP1, CALB1, PPBP, DEFB1, PLG, NT5E, PCK1, HLX, ALDH6A1, TMSB15A, RIDA, GPM6B, LTF, PDK4, SLC17A1, RNF186, ZNF189, PHLDA2, CA2, ECM1, TGFBI, APOLD1, CYP27B1, TAGLN, FKBP5, CTSV, RHCG, SLC27A2, SLC5A12, IDO1, AZGP1, XPNPEP2, AOC1, CLDN8, G6PC1, DPYS, SLC7A9, LPL, SERPINA5, DKK3, GATM, CEBPB, HBEGF, CD48, PAH, LYZ, DPEP1, ACTA2, DDIT4, SLC13A3, SHMT1, SLC22A8, CUBN, HPD, HSD11B2, CXCL14, BMP2, PRODH2, HAO2, LPAR6, FOSB, ESM1, FCN1, CYP26B1, ADAMTS1, COLEC12, PPP1R3C, INSL4, CHGA, ALDH1L1, HTR2B, SDC1, BAG2, CDH12, MYOZ2, BHMT2, KIAA0040, TNFRSF12A, COL1A2, TRPC6, FABP1, PLAC8, SLC22A6, GSTA1, SRPX2
